Gene lists read by software from the paper's tables and supplementary files (Rummagene). Names were converted to human gene symbols, whatever the organism studied; row order is not kept.

Genes (35): ALOX12, PPARG, NQO1, GSTM3, CYP2E1, CYP2C9, PLA2G2A, IGF1, CYP1B1, IGFBP3, VDR, MTR, CBS, MTHFD1, GSTM1, PTGS2, PTGS1, GH1, EPHX1, MTHFR, ALOX5, GSTP1, CYP1A2, SULT1A2, OGG1, TYMS, IRS1, IL6, MTRR, GSTA1, CXCL8, UGT1A6, GSTT1, PLD2, UGT1A1
Column: 1471-2407-8-326.nxml--Gene_Name; 1471-2407-8-326-S3.xls-Additional_file_3-Unnamed_1
Caption: we selected 35 genes reported as known or possible factors predisposing to CRC (ALOX5, ALOX**1**)  Statistical analysis of association between CRC risk and polymorphisms selected for the study (n = 2144; OR calculations were adjusted according to age and sex)ALOX5ALOX12IL6IL8PLA2G2APLD2PTGS1PTGS2PPARGCYP1A2CYP2E1CYP1B1CYP2C9EPHX1GSTA1GSTM1GSTM3GSTP1GSTT1NQO1SULT1A2UGT1A1UGT1A6GH1IGF1IGFBP3IRS1VDRCBSMTHFD1MTHFRMTRMTRRTYMSOGG1

Genes (35): SULT1A2, TYMS, EPHX1, CYP2E1, GH1, GSTT1, CBS, GSTA1, MTR, PLD2, MTRR, CYP1B1, UGT1A6, PPARG, IGFBP3, ALOX12, ALOX5, CYP2C9, IRS1, VDR, MTHFR, MT-CO2, NQO1, IL6, GSTM1, CYP1A2, OGG1, IGF1, GSTM3, PLA2G2A, CXCL8, MLH1, GSTP1, MTHFD1, UGT1A1
Column: 1471-2407-8-326-S2.xls-Additional_file_2-Unnamed_1
Caption: Every study participant was genotyped for the 5**2**  Additional file 2List of primers and probes used for the study  Click here for file

Paper: PMC2585099
